Paper: PMC6864225
Gene lists read by software from the paper's tables and supplementary files (Rummagene). Names were converted to human gene symbols, whatever the organism studied; row order is not kept.

Column: v1.xml-Table_1-Unnamed_0
Genes (7): HLA-A, HLA-B, HLA-C, HLA-DPB1, HLA-DQA1, HLA-DQB1, HLA-DRB1
